Paper: PMC9177395
Source: Rummagene, which extracts columns of genes from supplementary tables. Genes are given as human symbols even where the study used another organism, and not in the table's order.

Column: jvms-84-712.nxml--Activated_signaling
Caption: most significantly induced and inhibited regulators, except for the chemical pathways, are shown in **Table 1**  Top 10 activated and inhibited upstream regulator in small extracellular vesicle-treated monocytes compared with control monocytesUpstream RegulatorNR1H2IL37COL18A1HBBCISHHMOX1RPSAZFP36miR-155-5pNr1h
Genes (9): EGF TLR2 JUN TLR9 IL2 F2 TLR3 IL1B TLR4

Column: jvms-84-712.nxml--Unnamed_3
Genes (8): IL37 COL18A1 NR1H2 ZFP36 CISH RPSA HMOX1 HBB
